Paper: PMC7814832 (part 2 of 2)
Source: Rummagene, which extracts columns of genes from supplementary tables. Genes are given as human symbols even where the study used another organism, and not in the table's order.

Column: 5a2879408bdd247b245f6a68.xlsx-S2a_COVID-ARDS_vs_Other-ARDS-ENSEMBL_ID
Caption: We compared TA gene expression between COVID-ARDS and Other-ARDS patients (Methods, Fig. 1a, **Supplementary Data 2**)
Genes (681): FSIP2 KIF3C METRNL TBC1D8B SLC26A4 CHRNA7 C19orf38 FCN1 ENPEP SYN1 GMFG LGI1 EPSTI1 ZNF366 NR6A1 ZNF677 FKBP8 H2AL3 TKT ZNF580 COTL1 PNPLA2 SAV1 FUT7 LHFPL6 RAB37 GABRA1 OR4Q3 KIF21B NRG1 S100A4 IL10 CYYR1 ARMC12 KRTAP4-16 TSLIG3B PHOSPHO1 UBE2F IER3 CFL1 PRKACA G6PC2 SLC30A8 UNC5D ZNF804A PLP2 FAM78B TMEM169 PATL2 DUSP22 PSMF1 CYB5R3 ABCG4 THEMIS2 TMEM120A RNFT2 THBS1 NKAP PGLYRP1 SPEGNB PCDH11Y MAML1 MAP1S NEFH YPEL3 EIF4E1B VPS28 NKG7 SERINC5 HHLA1 RIN3 RFLNB PAFAH1B2 FAM185A SKIDA1 ADRA1A MAX SEC11A TPM4 PLSCR3 PIWIL1 GRK6 OAZ1 KSR2 IQSEC3 PAM CCL23 LTBP2 ADAMTS18 PFN1 BIN2 MRGPRX3 VXN RBP4 GBGT1 PCM1 HTN3 WDTC1 HAUS7 MAPK7 RPS6KA5 CHRD ITPRID1 IGSF1 FAM89A MOBP F8 PAX6 FRMD4A OCLN MMP9 DEF8 ARID3A COL23A1 CEP19 CHRM3 C5AR2 CEBPD PRPF8 SLC11A1 MLLT1 LAMC3 CSF3 SAMD12 SLC22A9 HTR3E FABP4 DDIT4 EGR1 UNC13A SPATA20 ENSA POU6F2 C1QTNF1 ATP9B PON1 IL18R1 ROM1 CFD ARL5C TMEM91 PCDH10 OR2T12 GYG1 XKR3 AREG MRO OR2T6 KXD1 RETN NARF NFKBIB STRN4 CPS1 TOMM7 SLC35D4 NLRP3 P2RY14 SAA1 EBF2 SMAP2 UQCRC2 FAM135B BRDT ADGRL3 MAST1 GABRB2 BAG1 KPNA5 P2RY1 MYO18B UROC1 TENM3 MAPKAPK2 KCNE1 PLBD1 CACNA1B DEFB115 TCP11L1 GRM4 MMP25 PIK3IP1 ENO3 CEPT1 ITPRIP SLC30A10 UVRAG SLC16A3 CPNE4 ANKRD30BL AOC3 IGSF21 STK32B OPN5 FCHSD2 STEAP1B MYOF NDST4 KCNMB4 SELPLG TSPO SLC17A7 SAG TARS3 GRB10 WASHC5 TRIM33 ARHGDIB INKA2 SULT1B1 TMEM45A SIAE SATL1 ADARB2 GFRA2 CATSPER1 PKN1 ADGRF5 MAEA SEMA6B DACH2 OSM DAB1 TMEM212 DDX60 DEF6 COLEC12 ZFYVE26 GPR176 SPTBN1 AGMO CRISPLD2 DNAH1 KAT8 CNTNAP3C IL1R2 CHST13 PPP1R1B PPM1F BCORL1 STON1-GTF2A1L DGKD IFITM2 SLITRK3 S100A12 PCSK5 AIF1 WDR72 ARF1 OR4F17 LMTK1 PHF11 ITIH4 SLC38A9 S1PR4 CNTNAP3B CYSLTR1 RALBP1 NEFM SLC23A2 CNTNAP3 TMIGD3 TBC1D10C MAP2K6 TMEM37 TRPM1 BRCA2 SETDB2 TLDC2 BTN3A3 THBS2 HPGD ACP3 RASGEF1C GAD2 ARHGDIA SLC20A1 EXD1 NTRK3 CDC14A TSPAN7 RBM4B EID2B CADPS IMPDH1 SPSB3 C11orf96 LAMTOR4 HPCAL1 ENTREP3 UGT8 C2CD4A CEACAM4 GADD45A TWF2 PSTPIP1 TSC22D3 ASTN2 BLOC1S6 JDP2 RILPL2 CA4 CDR2 UBXN6 ICAM3 KLK3 PCDH9 BLK AP3B2 ARPC1B THBD C1orf162 CCL18 EPHA6 AMDHD1 STXBP2 PLPPR2 CADM2 SCGB3A2 CECR2 UBE2V2 SCN2B SNAPC1 LDHA LDB2 OR2T33 MFGE8 RAB3D ACTG1 CAB39L SGTB MROH7 PINK1 KCNK9 CHST1 TXNL4A PIGL VWA3A FIGN SSTR3 GXYLT1 CAMP PDGFC MAB21L3 TNFSF15 PYCARD SLC13A1 CNNM2 NUDT16 FGF10 FBXL12 TBPL2 GOLGA8G SLC44A2 MLX PAK3 ZNF66 ALDH2 CIRSR CFAP100 SPAG7 AIF1L EGR3 VSIR CERCAM PGM1 COMMD4 FUT9 CD93 IMPA2 ARHGEF40 TRAPPC1 STXBP5L LSP1 GOLGA6L7 MAP2K3 CRKL TOR4A FBXO43 MYL6 HTR5A GABRG2 MBTPS2 SCRT2 SMG1 OR9G1 NR2F1 RIMKLB RABAC1 UPP1 NPIPB5 GPSM3 HMGB2 MSRA ONECUT1 MARCHF2 OR10K1 LCNL1 MEGF6 SPC25 NXPE3 SYNE3 LGR5 FKBP5 NR5A2 RNF144B TAF8 CYBA TLNRD1 ATOSB OSCAR DPEP2 PFKFB2 PGAP6 GRM3 SERPINB8 FGFR4 FOLR3 ANKRD34A MSN ABTB1 JPH4 MUC16 PYGL ACTB GNB2 SIGLEC10 RCSD1 ABHD17A AOX1 GREB1 STAT1 CORO1A CAT GAPDH CXCL12 TDRD10 FAM241A PTPRB CHIA SOCS3 EFNA3 CSNK2A2IP CINP PRR7 MTPN LOXL4 EBI3 CSMD1 TADA3 IL17RA ANKRD55 GUCY2D RGS14 DPPA2 RUNX1T1 FBN2 FADD CDH12 SLC40A1 BICD2 TPI1 PPM1M ASTN1 MED30 CA2 TPST1 PNMA8B MBOAT7 TUBA4A LYRM7 SP140 KDM4B PRRG3 TXNDC2 PLCXD3 SLC4A3 NSUN4 CHRAC1 MYT1 TDRD12 TBC1D10B MICAL2 PLD5 CSRNP3 SIRPB2 ZNF467 DMXL2 TP53I11 DTNB VPS13D RASGRP2 LAMTOR5 ETNPPL CPE IL6R PTMS GBP5 NMNAT3 MDGA2 SGCA ACSM5 IRGQ RGL4 TRIM63 KIAA1328 SCAND3 RBP7 ATL3 SH3BGRL3 MYADM RNPEPL1 ZBTB16 ATP2A3 COL9A1 MAP2K1 KCNN2 TAGLN2 PCTP CCND3 ARID3B CALCA SLC10A3 CDA IDO1 WDR5B SLC15A1 CNTN1 TRPM7 ZFYVE16 THOC5 TLK1 COL24A1 SRF DLGAP3 DDAH2 BTN3A1 CYLC2 TSEN34 STAC PDE10A IL16 KLF9 TSPAN32 DAAM2 BCKDK ACAP1 SOD3 GPR132 B3GNT5 CAMK2A TMEM233 ELAVL3 PLPP7 EMC4 R3HDM4 KIF5C CNTNAP5 DIO2 TMEM130 JPT1 PITX2 TNNI1 SUCNR1 PIEZO2 RAB33A SLC6A11 RTN3 RCAN1 ADAP1 MORC4 KRT79 DHTKD1 SIGLEC12 PPP2R2C LIX1L HK3 OR2AP1 ANGPTL4 SLC12A5 SHISAL2B SYN2 GGT1 BMX PRTG ZNF425 TESC DMRTC1 PRKCQ ANK1 TBXAS1 KBTBD11 FJX1 CT55 TRAPPC13 ALDOA PLIN3 CERS3 ARK2C POTEF CALB1 MLIP GMEB2 RABEPK NPPC TGS1 IL33R NRXN2 CMTM2 KY NTNG1 SLC17A5 C10orf90 HOXB13 KLF16 PCDH15 PCLAF PTRH1 EPHB6 CEMP1 PHC2 ZNF699 SULT1A1 SYT3 GOLGA6L2 NLRP12 GIN1 ATOH8 KCNA4 DRAP1 PNPLA3 ADAM11 C9orf78 MYO7B ESCO2 RNF11 PEAK3 HLA-G RGS19 LTB4R ALOX15B PTCRA NOAZFP FAM9A PDE1C ABHD12B CLEC12B OLAH NRXN1 GJD2 PDGFB KIAA0319 PGLS COL9A2 ERBIN GABRA4 PADI4 ARG1 JOSD1 NEDD4 POU4F2 PSMA8 ECHDC3 ZYX GNPTAB SYK TULP1 MOB3A WHAMM KLF14 RNF44 MCEMP1 IFIH1 GARIN4 OR7G2 CCNJL ARF5 OR10H5 CDKN2D RSPO1 RRN3

Column: 5a2879408bdd247b245f6a68.xlsx-S2b_COVID-ARDS_vs_No-ARDS-Name
Caption: We compared TA gene expression between COVID-ARDS and Other-ARDS patients (Methods, Fig. 1a, **Supplementary Data 2**)
Genes (1473): OS9 CROCC2 CEPT1 ALDOC JMJD4 DDRGK1 METTL14 PPP1R12C HDGFL2 BMP3 MAP1LC3B CD276 SLC34A3 ZC3H18 H2BC21 ASZ1 NPIPB11 ANAPC13 GPAA1 MAP1A LMNTD2 CNTN1 DDX3Y ZNF117 CARMIL1 STING1 OR10H5 IFT57 FCGR1A MLIP SLC7A8 HTRA3 SNRNP70 COBL PARP14 C22orf15 GTF2B IGFBP5 CLEC4C DPPA4 AKR1B10 SCAF11 RBM42 SBF2 ALPK3 UBAP2L DUSP23 DNAAF5 MKRN2 DEFA4 NPC1 PDS5A DEFA3 NRAS EFNA4 ZC3H11A NEK4 AIMP1 DNAJC17 RMC1 TMPRSS2 LRRC45 ZNF446 TUBGCP2 NSUN7 NAA50 CLDN3 KIAA1671 H2AL3 TNK2 ZDHHC11B EPHA2 GPS1 NCOA3 IGFBP2 TMEM273 FNIP1 ZNF107 CEP63 ASPN PIGG TERF1 COL9A2 GBE1 ALDH2 PTRH1 TMEM52 COQ8B RAB42 EMC10 BICC1 SCN4B SACK1E SORT1 PRKAR2A TAGLN CCDC17 H2BC9 EMX2 PROCR DIAPH2 TMEM140 ACAT2 SNX27 ZNF57 ZPR1 CIRBP RNF13 SMIM22 BICDL2 TAP1 TENT4B NUP43 SGMS2 OXA1L PPM1F CAPN1 PTMS ITGB4 HSD17B13 SNAPC2 MED1 ODAD1 IL17RA HSPBP1 PNPLA3 PTPN13 CYREN TRIM65 PAK4 ARHGEF1 NLRC3 CREB1 EGLN3 TMEM38B ATP6V1B2 L3MBTL2 RSPH10B GOLGA6L2 NPC2 BUB1B CDS2 PLXNB1 NLRP1 RSPH1 PKN1 TMEM229B C4B THOC7 CIRSR CPAMD8 H1-0 RXRA EIF5 FDXR NFKBIL1 ETFA WNT9A GGH SLC12A9 CSNK1E SMU1 INSR FCHSD2 PHF11 CFAP90 AIF1L TLNRD1 RPL15 ATP6V1E1 TENM4 ZNF583 ZMYND10 MUC3A MAP9 CWC15 PARP9 TJP3 MAGED2 PDK4 MPRIP GPR132 ARMH1 DEFB115 ZNF407 ARHGEF5 QSOX1 RPL27 ZNF264 AMOT SEPTIN5 AK2 PRRG3 SART1 PTOV1 MACROD1 MED25 TMPRSS4 ATAD3B RNF187 TMEM255A TNFSF12 KDM5A SGTB PIP5K1B TP53I11 ST3GAL6 LMNA ZNF596 MAGI3 PSMB9 TRADD ODF2 FABP4 FAM120C FGD5 ANKRD30BL LRP1 MEGF6 BARD1 ADGRF5 JDP2 RIT1 NCR3LG1 DPH2 KRT15 ZNF660 RPL28 MAP1B MGP TNRC18 DRAM1 RNF170 TLK1 MYL11 ACAP3 MICAL2 IPO11 TRIP13 MMP25 PECAM1 SACK1H ADGRG1 SLC71A1 SEC14L3 ID2 TAF9 PPP1R2 SLC39A7 HBS1L POTEI SUPT4H1 RBMS3 ZC3H12C LTBP2 GEMIN2 GOLGA7 CCL3 ADPRS AADAT AQP7 CLEC6A SLC38A10 AFDN CASZ1 GAD2 ZDHHC1 DNAH5 RGS1 MISP3 DPP6 KIAA1217 PPP2R5C APOD GAPT OR2A5 ACKR2 ZNF497 TSPAN4 GBP1 DLGAP5 NUDT14 UVRAG DKK3 ZNF433 CDHR4 CTH OPTN ZSCAN18 CEP164 PPIP5K1 CECR2 PFAS ETNPPL PADI4 PDP2 LOXL2 NBPF9 MZF1 CLC LRWD1 ATRX MGRN1 CCR1 PTCH2 PNISR C4A COXFA4L3 ATF2 OR2T11 PPEF2 BPGM MLXIP CTXN1 WDR90 TTLL10 CYP1A1 USP43 TACC3 PITPNM1 MEIS2 SNX16 PTPN20 ACAA1 GPATCH2 LLGL2 PAWR PHLDA3 DNAH2 CCN2 SEC22B SLC5A6 ZP2 CORO7 WFS1 DDX54 PSD4 HDAC9 MAT2B TBK1 IFIT3 ZWINT PIWIL4 BLZF1 SETDB2 WNT7B IFT81 DNAAF8 PPP6R3 DNAH9 TMEM69 TMEM169 DMKN ADCK2 CFAP99 ATP6V1C1 YY1 DDIAS PRKDC ADISSP MYO1D OBSCN CCDC60 RPS6KA4 TCP1 DCXR GZF1 PIM1 FCRL2 CAPN15 C1QB CALCOCO1 ZFPM2 NSMCE2 PRDM4 ORC3 ITFG1 SYNE2 GTF2E1 CYP4B1 TTC1 C2CD4B VWA7 MED28 LAMP2 MED16 DYRK2 TELO2 PLEKHM3 PRR29 PITX1 TOMM20 WASHC3 WT1 DRC8 UBTD2 SPTAN1 MLPH TNFRSF21 CERT1 SPR BTN2A1 FGF7 PPOX CYB561 MLEC KPNA7 SPPL2A ANKRD66 UVSSA RUSF1 ARL15 WRAP53 UBE2Q1 MAPRE2 COX7A2L HTATSF1 QSOX2 C11orf16 RIMBP3C ART3 TCP11L1 EPG5 MT-ATP8 ASL PAM CCL2 TMEM94 TRIM11 TRPM7 TMEM234 SRCIN1 FNIP2 PLSCR3 PIP4P1 FZD7 PIGQ CHAMP1 LYRM9 ALDH3B1 TTLL3 TTC9 TRNP1 IFITM3 IGFBP7 ADAP1 C21orf58 THBS3 TRIM47 CFAP47 CIAO2A ASAH1 DDR1 SLC52A2 TNFSF15 DEF8 TGFBR3L TRAPPC8 UPK1A USP24 TFEC ATP6V1D ZNF428 DENND2D PSCA ERBB2 PRPH BAIAP2 CMTM4 NFIX DTNBP1 WDR38 HBP1 TRAPPC12 DEMA1 LRRC23 LTBP3 TSHZ1 CFAP157 STK11 SLC17A5 PHLDB3 PCGF3 SGSM3 CCDC85B COPS2 ZNF207 NVL ZNF540 GIGYF1 PAG1 HPS6 ESRRA GOLM1 PSTPIP2 TRIM16 CCDC61 MROH7 PLEKHH3 PCDHGC4 CALHM6 AP1AR PIH1D1 MED13 DCTN1 ZNF704 WDFY1 COA5 RRAD STN1 FBXL15 CHST6 KCTD9 GBP5 SPINT1 CCDC180 ARL13B CH25H DUSP3 MICU2 UTS2B RGS22 CCDC74B DHX16 SLC22A23 NEIL3 GPR174 HERC5 CHMP1A CCDC78 NR2F6 PSMB8 RRAGD GPR162 RAB11B PLXNB2 PSMA6 ALDH16A1 UBALD1 CAB39L SPATA18 PTGER4 GFER MYO6 MYO15B RGS3 FAAP20 ARL6IP5 MT-CO2 POGLUT2 WRN RTL10 TNFRSF12A ABCA2 TIFA PTPRN2 TRIM31 PCDH7 GAS2L2 SRRT SH2D1A ROR1 COQ8A E2F5 CREBRF STARD6 EPDR1 EFNB2 SSBP4 TPPP ENTREP1 TACSTD2 CD2 GTF2F1 LRRC27 PLCXD3 CRLF1 RPL31 DMXL2 LAMTOR3 UBE2A NBPF3 FAM135A CETN2 GNG2 UQCRC2 ZNF273 ACOT2 TNS4 WDR6 GFRA2 TMCO5A GNAZ COL16A1 HOXA2 GGT6 PCSK5 DTX3L ATCAY HS3ST6 BOLA2-SMG1P6 DNAJC7 MTHFD2 EFHC2 TAGAP SMG1 DNAI2 IFT27 HIP1R RTL5 WDR54 SLC5A1 CDK14 DMPK PLPPR3 CHPF HOXB13 SELENBP1 RETREG3 IFT74 GRIN3B H4C11 SAA2 KLHL28 SGSM2 GPR68 FOXA1 DEGS2 RAI1 OTX1 SLIT2 GNG5 ATP6V0A4 RCBTB1 NECTIN1 GP1BB GPD2 SNAPC1 FHOD3 C6orf118 C1QBP PDZD9 H4C3 RTCA SLAMF1 REX1BD ESPN MITD1 PIGF SCTR TRIM2 SMPD3 PSMA4 IFT54 ANO10 KANK4 TRIM3 IFI44 KIF13B ALDOB RAB22A RAB38 CRACR2B STK25 ZNF440 STARD3NL AOC3 MAP6 AQP3 CTNNA2 H2AC7 SLC22A9 ZNF180 ALDH3A1 AGGF1 LMCD1 SPMIP2 RAB4A RAB7A IPCEF1 TP73 SASS6 PLLP RETREG1 ZNF365 PRSS12 CCDC187 MAPKAP1 CFAP410 CCNJL FOXJ1 E2F3 LRRC71 VWA3A C3orf38 EPB41 ANKHD1 ACAP1 RIC8B ZNF878 MROH6 FBLIM1 MOGS SLC23A2 SBNO1 METRN MRPS15 MICU1 SLC27A2 VCPIP1 SUZ12 ZNF343 CDC5L NDST2 GZMB RHPN1 CDK18 TRPV2 CHRNA5 KIF19 OR11G2 IRAG1 CACHD1 CXCR4 MZB1 LRRC36 STAT6 ACSS3 CFAP119 TSPAN32 CTNNBIP1 SLC25A10 EPPK1 DRC5 NADK2 GSTA2 HMBOX1 NAT10 STK33 UBE2E1 DENND1B IGFL3 H1-2 RPL26 CYP11A1 ASPSCR1 CD83 TMEM231 PDE6B MSANTD4 MT-CO1 KIFC1 ARL17A KRTAP4-16 SYT8 SGK1 SLX9 BRAT1 SF3B2 KRT5 HPS3 DDX60 H4C13 TOB2 ATP2C2 CLTB UBA52 H2AC25 DRC4 FGFR3 H2BC8 LRRC4 NOP10 ZFR PATL1 LARP6 NUBP2 RSAD2 PLCD3 TENM1 P4HTM NPEPL1 VSIG1 LACTB SPEF1 SCRIB C2orf81 SLC44A4 ZNF547 CPTP ARHGEF33 CCDC102A NBPF19 FKBP8 ERCC1 POLR3K LIPC TMEM37 BRF1 NAPRT SCARF2 ZNF250 PPP1R9A CCDC33 DMBT1 USF3 ZDHHC11 RPL35A MCM6 NFE2L3 MYH14 SEMA6D CLEC2D SCGB2B2 JAKMIP3 PSMC4 DNAJC28 RNFT1 CIMIP2B CD69 LGSN CYTH2 POMK NBPF1 NT5C ST6GALNAC4 ZNF354B HSPA9 VWA3B APOBEC3B SDSL TRIM33 STAT1 ERN1 RPL32 DYNC2LI1 CRACDL TTN CLDN7 SQOR CYP2S1 COXFA4 DCAF13 CX3CL1 EPSTI1 TTLL9 EXOC1 CYP2F1 PPFIBP1 B2M ATAT1 MAPK8IP3 TMEM250 TGFBR3 FRMD8 LTAP1 HMGCR MRPL44 PEX6 PTPRZ1 NFATC4 FCGRT TRAPPC13 APEH PRELID3B CASTOR2 SLC28A2 CDH8 RNF130 NUP155 SAP18 HERC1 TAOK3 ABHD11 BCAR1 ITPKC RSPH10B2 B4GALNT3 LIMS1 CATIP TACR2 KAZN C10orf95 EXOC5 THNSL2 H2BC7 KIF3A TRPT1 TRIM29 RRBP1 ABCA13 SIGLEC11 CIBAR2 NFIA TMC8 BOC FAM9A ELAVL3 LGI4 CCRL2 ARHGAP44 CROCC MAD1L1 PNPLA2 APBA2 DLX6 CKAP2 SOX13 RABL2A TMEM170A ZNF439 TUBGCP6 LRRC70 LMTK1 PRSS22 STAP1 HYOU1 CCNI2 WDR27 C14orf132 C2CD2L ADTRP RRN3 PLTP TOGARAM2 IRGQ RGS14 SNX10 TPPP3 PSME1 PSMA3 CACTIN PLA2G15 ANO8 SYAP1 TNKS2 WASHC2C FKBP9 MTMR10 NT5C2 MUSTN1 PKD1 PROS1 RFXAP DENND6B ANKMY1 TMED3 ARL6IP4 AMDHD1 TBC1D7 LGALS4 LDLRAD1 WDR18 VPS51 CCDC40 AMFR SELENOO MALL PHC1 ARFGAP1 B3GNT7 CFAP74 CFAP43 C6 DUOXA2 SPPL2B KIAA2013 GRIK1 AKT1 ZNF93 RMI2 PRPF40A CHMP5 CSMD3 RNFT2 VPS13D MARCHF10 DHX9 LAMA5 ENPP5 IFT38 CFAP73 COL7A1 ZNF587B RLF FN1 CDK10 DUOX2 ARL5A C20orf96 ARFGEF3 C11orf58 ERBIN PIK3R1 WDR24 FAM174A C3orf49 SLC13A3 PITPNB LGALS3BP MYCL F8A2 LRRC10B AP2S1 FBXO30 FYB2 PLPP3 CD164L2 LRGUK SPIRE2 GET3 SMTNL1 CFAP20 PLD3 LYSET RMND5B PTPN22 FCN3 FAM86B1 TPTE COQ4 PEX11G CD48 LRRCC1 CLCN4 GIPC1 PPWD1 BTBD2 ZFYVE16 WARS1 ZBTB32 RPS6KA2 H4C6 CACNG6 POU2AF1 MUC1 CERS4 POU2F1 WDR12 PRRT2 VSTM2L TIRAP CYSRT1 BAIAP3 EEF1D VARS1 GPC1 SSTR3 CUTA BCAM CDS1 H2BC5 SCAMP3 DCK RBM18 RAPGEF5 NSMF OSGIN2 ETV7 BMPR1A PRKN SMARCD3 FARSA SLC2A10 BIRC5 CCDC190 DLEC1 NISCH NPIPA3 MOBP PTPRG BCS1L UGDH TANC2 MYBBP1A CENPM MAGI1 ZNF286A PROM1 SULT1C4 SPAG6 C1orf52 ASAP2 POLH CRISP3 DNAH1 ARRDC1 CCDC28A ALG6 NXF2B PPP4R3B PSTPIP1 DCPH1 HACL2 SPATA33 KLRC4-KLRK1 CCDC150 AOPEP AKR1C2 PLPP2 CASP1 ZNF324B SDE2 GSTO1 RAB36 EEF2K TRAFD1 UBL4A PLPBP LPAR4 SLC4A8 DDI2 CFAP65 IQCE TRPM4 PLEKHA2 ANK3 PCOLCE CD81 RIGI SLC7A11 LRP11 EMSY EPS8L2 NDUFB4 BLVRA KIF3C ITPR1 TOR3A CPSF1 CEP126 IDE UBXN6 FRMPD2 AFAP1L1 RELCH JOSD2 LRRC56 VNN1 MAPK15 SSC5D XPO7 NDC1 VPS33B SNED1 SLC25A13 BPIFA2 RBMX2 NEU1 SAA1 GLB1L2 MTMR12 PHKB H2BC6 TCTN1 LAMA2 PRDM11 CACNA1D SPINT2 ARHGAP33 H2BC17 SPTBN2 MAEA NUMBL BTG4 CAPS KRT13 AGRN NOP9 DIXDC1 ERBB4 PIGL SCGB3A2 ZNF550 S100A2 CCDC24 IDO1 DNAAF1 ENDOG THAP4 SLAMF7 RNPEP GP5 DNAAF6 TIPE1 ARVCF SLC25A40 WASL TMEM190 TRIM14 IFIH1 GZMK RHOT2 GABRG2 ICA1 EIF3H M6PR PROM2 ZNF444 PHTF2 NAT14 RIPK2 WDR70 TMSB4X NUDT22 GMEB1 SERPINE3 TMEM164 UBE2L6 LRP8 CBY1 CBLN2 MMADHC PHF12 ATN1 PPP1R3C RAMAC CFAP70 CFD HAGHL SCGB3A1 ARHGAP39 SLC7A2 RAMP3 G3BP2 PASK ZNF677 FAM174C OTOP2 PALLD ATP6V1F PIGR BANF1 APOBEC4 GMPPB PWWP3A GPR137 TACC2 SLC9A3 LGR4 SIX5 GIPR DYNLT2 TEKT2 C8orf82 PLXNA2 TSNAXIP1 LTF TSPAN16 USP29 MLLT1 UXS1 FAAH IGSF1 SLC4A2 GOLGA6L22 KY H2AC11 H4C9 RCN3 NDUFS8 CLCF1 LTB4R ATP6V1A STAB1 PIK3R2 GBGT1 STK11IP FAM221A SBF1 GMDS GCHFR RAP1A ATP13A2 ABRACL BEST4 P2RY14 WWTR1 COPS4 TENT5A NFIB WDR13 MUC5B MAB21L4 FGGY FHAD1 LRRC74B RASSF7 IFT140 KCNJ6 ELF3 JAKMIP2 SPDL1 AP1S2 PLEC TEKT4 SYTL1 FARP2 HHLA1 NHLRC4 PATL2 CFAP45 CNFN NR5A2 ANKRD65 VAMP4 NAA40 ATP2A3 SORBS3 H2BC12 KNDC1 FNDC3A H4C8 DDX41 CFAP97D2 ALDH3A2 TNFSF8 FAM131A TSC2 TASL DNAAF3 PRDM15 NRN1L CCL4 RAN CABIN1 ZMYM5 AP2A2 CHLSN ENTR1 LRIG3 SNX21 GGT1 RIMOC1 CCL5 SEMA4B RAB12 SLC34A2 TRPC1 MT-ATP6 CSGALNACT2 CYBB IL18RAP MAL PTPRU GRAMD2A RMDN3 SULT1A1 XPO1 ENHO OSER1 SNRPD1 EIF4E1B UQCRB SPON2 NWD1 MANBA TBC1D15 E2F8 KRT18 ADGRA3 AQR MALT1 SIX4 SLC4A11 PRR12 TTC12 H2AC8 INTS1 GABRA1 FGF10 ANKK1 RABL6 CEP170B PTPN21 ZNF300 ZDHHC17 OLFM2 ATP2A2 TBL3 HDAC10 RPL37 ENSA PPP6R1 PSMA5 PLEKHB2 PCSK1N ZNF585B SCYL1 GUCY2C CYB5R4 CNST MINDY4 HSD11B1L CHPT1 LRRC46 DPP3 CHTF18 HYDIN ATP6V1H GTF2IRD2B TMT1A TCN1 ENPP1 NKG7 SUCNR1 CRIP2 CDC50B DHRSX FOXP2 TM7SF3 CAPN5 TSPAN11 CCDC93 CCDC66 SCAF1 VTA1 TCN2 BMP8B SLCO2B1 CKS2 MFAP2 SYNE3 TRAF6 TMEM80 ROGDI LY9 SMCR8 DNAH10 H2BC3 BOK ZFAND2A DHCR24 PTPRF HES6 RRAGC CES1 FMR1 ZNF580 CFAP46 SOX7 TMEM54 BCR RAB1A IFT172 FAM161B LRRC43 CCR2 CLDN4 TGFBR1 SCCPDH MMP7 AVL9 USP10 SNTB1 METRNL ZNF500 BCKDHA VSTM1 PRKCQ PYURF GLB1 BPIFB1 SLC12A5 NUPR1 IQANK1 C5AR2 SLC17A7 ACO2 ATP6V0E1 WFDC2 KALRN DALRD3

Column: 5a2879408bdd247b245f6a68.xlsx-S2b_COVID-ARDS_vs_No-ARDS-ENSEMBL_ID
Caption: We compared TA gene expression between COVID-ARDS and Other-ARDS patients (Methods, Fig. 1a, **Supplementary Data 2**)
Genes (1468): TNKS2 ATP6V1B2 NSMF WWTR1 SLAMF1 PAK4 FCGRT ENTR1 LRWD1 ATP6V1H MICU2 WRN MKRN2 SLC5A1 OBSCN CNST CCDC78 OPTN ZNF343 MEIS2 ODAD1 PRSS12 PROM1 NEU1 BANF1 TNFRSF12A NSUN7 FAM174C H2BC12 H4C9 CDS2 DUOX2 RELCH PKN1 UBAP2L RCBTB1 PRKN PDS5A IFIT3 ARHGAP39 PIH1D1 LRRC43 CCDC61 ATAT1 OTOP2 CCDC190 DPP6 HES6 GPC1 GAPT B2M GLB1L2 ODF2 APOD GBGT1 PCGF3 DRAM1 PNISR DEF8 POLR3K TP53I11 BOC METRNL IRGQ MYL11 ANKHD1 AP2S1 PROM2 ZDHHC17 SLC17A7 AOPEP PLA2G15 SUCNR1 BLVRA UBTD2 NUPR1 CDH8 NBPF9 PPP1R2 CYP1A1 NPIPB11 CROCC CD2 ZFAND2A LOC102725191 UBE2E1 SMTNL1 CBY1 SSBP4 AP1AR DTNBP1 MGRN1 EPS8L2 RGS1 CCDC93 AOC3 CHTF18 C1QB C2orf81 CYP4B1 DCTN1 DLGAP5 IFT57 ZMYND10 CHMP1A CREBRF LMCD1 UTS2B BTN2A1 NEK4 MUSTN1 CLCF1 TTLL9 FABP4 COL7A1 SGSM3 C14orf132 TGFBR3L H2AC8 H2BC17 MED28 PRKCQ ZNF180 ELF3 CX3CL1 FAM161B PRRT2 MFAP2 CTNNBIP1 NFE2L3 RGS22 KIF19 PHF12 FGFR3 RRAGC FARSA STARD3NL CEP126 MAP9 BMP8B PDZD9 TFEC COA5 LTB4R WFDC2 BICDL2 BTBD2 CCR2 CCL3 ZNF273 SPIRE2 HIP1R KIAA1217 CCRL2 RPL31 CCNJL ZP2 RFXAP PNPLA3 ASAP2 SLX9 TSPAN16 CCN2 WNT7B FAM221A RAB11B COX7A2L CFAP74 RUSF1 IFT38 SGMS2 NFIX GTF2F1 FRMD8 DNAH2 OR2A5 NUDT22 TTLL3 LTBP2 LPAR4 PSMA6 DNAH5 MYO6 JAKMIP3 TOGARAM2 CYP2F1 CIBAR2 ZWINT VAMP4 PPM1F RNFT1 ANAPC13 WNT9A TEKT2 MRFAP1L2 TRAF6 ALDH3B1 TMEM229B ZNF444 MAD1L1 LGALS3BP PLPBP PLXNB1 RPL26 SQOR ALDH16A1 ALDOC MINDY4 TRIM14 TOB2 FCN3 TRADD TMC8 FAM135A PDK4 ERBB4 TRPV2 TCP11L1 HTATSF1 SLC7A8 CCDC24 CTXN1 NR2F6 RGS14 PDE6B CCDC85B PLPP2 FAM131A BCAM FGD5 MLIP SLC28A2 CD276 WDR12 ERN2 LOXL2 CLCN4 RAMP3 SLC23A2 SGTB MISP3 SPON2 CATIP NXF2B DRC4 CNTN1 WDR24 IGFL3 SCN4B IFT27 GIGYF1 CASTOR2 IL18RAP TMSB4X RRN3 ANK3 CD48 EPHA2 AMFR TMEM255A RBM42 ITFG1 BAIAP2 UBALD1 STAB1 TOMM20 CERS4 HOXB13 TAGAP KIFC1 ZNF596 DTX3L PIGR TENM4 PYURF DEFB115 TACC2 CYBB PRSS22 RMC1 KRT18 ZNF250 LAMTOR3 PLLP FAAH PITPNM1 CXCR4 TMEM234 TMT1A EXOC5 EEF1D PTPN21 TRIM47 CROCC2 BPIFB1 CETN2 SBNO1 MLLT1 SMU1 TELO2 GABRG2 HYOU1 GBP5 MTHFD2 ROGDI M6PR CLDN7 SDSL ART3 UGDH PSMA5 H4C13 TSNAXIP1 DCXR MED16 ARHGEF33 PIGG DALRD3 CCL2 SSTR3 TIRAP LYRM9 DYRK2 EPDR1 LRRC27 MAP1LC3B COXFA4 TMCO5A EIF4E1B B4GALNT3 PLSCR3 TIFA SEC14L3 ATP6V0A4 RHOT2 FMR1 SPR LGI4 MYCL MAP6 ABCA13 PRDM11 ZNF446 NDUFB4 EMSY TLNRD1 CFAP43 GRAMD2A LGR4 EPB41 SELENBP1 LOC728392 LRRC46 VARS1 ZC3H11A SELENOO THBS3 MICU1 PRKDC GLB1 XPO7 PCSK5 SLC25A10 MARCHF10 RAB42 MAPRE2 FGF7 RRAD SEC22B TCN1 ERBIN OR10H5 SLC52A2 RAB22A H4C3 IQANK1 CALCOCO1 RAB7A TMED3 PITX1 KRT13 CRACDL NRN1L SLC7A11 RMND5B RGS3 TMEM231 FN1 ERCC1 SRRT IFI44 BARD1 SIX5 TMEM54 PRDM4 CLDN4 DCAF13 PRRG3 NAT10 RTL5 PTPRU DMXL2 RMDN3 DEMA1 USP10 DDIAS FAAP20 ADCK2 DIXDC1 CAPS SLC12A5 VWA7 ERN1 MROH6 RAB4A NR5A2 ZNF207 TRIM31 C21orf58 PIK3R2 LRIG3 GMPPB C6orf118 PSMC4 SPINT1 RAB36 CIRSR IGSF1 EGLN3 TAGLN SLC7A2 CHLSN USP43 SLC44A4 IPCEF1 C11orf16 DENND2D RPL37 E2F8 SLC25A40 OS9 TRIM29 PSMB8 C4B WDFY1 CLEC6A GZMB LAMA5 CCDC150 CCDC28A GOLGA6L22 ESRRA EPSTI1 GMDS SLC4A2 JDP2 ZNF286A CCNI2 DNAAF6 RNF13 LIPC SPPL2A TIPE1 ITPKC MAGED2 CFAP157 NBPF1 ITGB4 MRPL44 PPIP5K1 TMEM69 SLC9A3 CFAP20 CFAP119 GNG2 TTC9 SCAF11 H4C8 NFATC4 POU2F1 HERC1 CTH PPP6R3 SNRPD1 PLEKHB2 PIGL RETREG3 SETDB2 BCKDHA RRBP1 LRP11 PIGF CHAMP1 SULT1A1 NKG7 TEKT4 MZF1 GEMIN2 NAA50 AFDN NEIL3 MLXIP PROS1 H2BC6 TRAFD1 RPL15 SCAMP3 ABCA2 STK11IP CCDC180 SLCO2B1 NT5C2 TAF9 TMEM170A NSMCE2 RSPH1 SPATA33 PALLD SOX7 AQP7 FBXL15 ACAA1 TACR2 TMEM140 MAPK15 CLEC2D AQR CASP1 C2CD2L RMI2 YY1 GPS1 ARHGAP33 PPP1R12C IRAG1 UXS1 CRIP2 CWC15 LARP6 IFITM3 TCP1 COQ4 CRISP3 NECTIN1 CSMD3 LLGL2 MSANTD4 NUP155 KIF3A OR11G2 RASSF7 TMEM250 HDAC10 CYB5R4 GMEB1 EIF3H WFS1 PHKB ATN1 CHST6 ACAP1 WARS1 H4C6 ZNF428 NDST2 NLRP1 NPC2 OSER1 DHCR24 SAA2 ROR1 STING1 ARFGAP1 NBPF19 HS3ST6 HDAC9 SNRNP70 COQ8A SLC22A23 BEST4 PTPRN2 SNX16 MOGS KCTD9 UVSSA TNFSF15 RNF170 H2BC7 TNFSF8 PATL1 TNS4 SYTL1 NBPF3 TNFSF12 GABRA1 AFAP1L1 THNSL2 ST3GAL6 NDUFS8 NLRC3 SIGLEC11 CENPM REX1BD PRR29 CDK14 CRACR2B RSPH10B2 STN1 VSTM2L CCL4 ZNF324B FCGR1A CIMIP2B TASL MYBBP1A PLEC LYSET TMEM164 C1orf52 GOLGA7 VCPIP1 CAB39L TRIM33 GTF2IRD2B ATP6V0E1 NAA40 CLDN3 DHX9 HOXA2 C3orf49 ATP2A2 SNAPC2 PPP2R5C ATP2C2 FAM9A SLC71A1 WDR13 LRP1 GSTA2 CKS2 CABIN1 ZNF878 ZNG1C PARP14 SLIT2 CEPT1 SEMA6D PRR12 C10orf95 PROCR WDR18 TENT5A GAD2 LDLRAD1 NUBP2 FCRL2 VSTM1 MMP7 C3orf38 E2F5 FNDC3A C4A LTBP3 RCN3 BCR FHAD1 AKR1B10 PAM SORBS3 GRIK1 OSGIN2 QSOX2 GPAA1 AIF1L HBS1L RSPH10B KIF13B FOXA1 TMEM190 GPR162 CCDC74B CAPN1 NFIA ALPK3 ZNF500 DNAJC17 GRIN3B PAG1 ARL6IP5 PIP4P1 ACAP3 PHLDA3 TPPP RBMX2 MALT1 KIAA2013 NOP9 NRAS ZNF580 COPS4 TRIM11 TSC2 AIMP1 C5AR2 PLD3 PAWR DEGS2 SCCPDH FAM174A CUTA AQP3 GTF2B STAP1 THOC7 LACTB SPTBN2 LMNTD2 LRRC70 RABL6 S100A2 PPFIBP1 RNFT2 CHPT1 PSME1 CYREN ANKRD66 DENND6B SYT8 PTPRG SCGB3A1 ACKR2 FHOD3 PSMB9 PSMA3 TMEM94 GSTO1 ENDOG ZNF677 VNN1 TPTE CYP11A1 NUMBL QSOX1 MROH7 ALDH2 SIX4 EFNB2 NVL EMX2 KDM5A DNAI2 ARFGEF3 SNX21 CKAP2 DDR1 SLAMF7 LTF ZNF550 ZDHHC11B NFIB VWA3A WDR6 CFD HTRA3 RIPK2 PIP5K1B SSC5D ETV7 TRPM4 ATCAY MEGF6 KIF3C BIRC5 ZC3H18 METRN CSGALNACT2 COBL PTRH1 ASPSCR1 ZFR METTL14 ARHGAP44 MYO15B PSTPIP1 TRPT1 CNFN PIWIL4 PTPN22 SPMIP2 CRLF1 RRAGD MMADHC ACAT2 MED25 APEH DMPK JOSD2 SBF2 CFAP65 ATP6V1F DPPA4 LRRC45 THAP4 COQ8B JAKMIP2 LGALS4 CCR1 VPS13D PHC1 LRRC4 LRRC56 IFT74 PPWD1 TGFBR3 ZSCAN18 GCHFR NFKBIL1 TSPAN4 ESPN TENM1 ATP6V1E1 DPH2 WDR90 GPR132 ADAP1 SORT1 IGFBP2 SNED1 SRCIN1 ZNF107 PDP2 CCL5 PLXNA2 BOK CDHR4 DCK ZNF264 MAGI1 ACOT2 SPDL1 BTG4 SAP18 HMBOX1 P2RY14 CASZ1 ZC3H12C ORC3 LRRC71 WDR54 CFAP90 LTAP1 CD81 RAB1A GOLGA6L2 HSD11B1L GUCY2C TRNP1 ZNF433 CFAP97D2 FYB2 KNDC1 H2AC11 ARHGEF5 NDC1 TRIM65 GOLM1 RIT1 MUC3A NT5C UBE2Q1 GPR68 EMC10 ATF2 PLCD3 SCYL1 HERC5 MALL TRIP13 CFAP47 MAPK8IP3 MCM6 PPP4R3B TGFBR1 DYNC2LI1 GBP1 SLC5A6 CEP63 VTA1 POGLUT2 ATP6V1A SLC27A2 CEP164 USP24 CHD9NB HPS6 RXRA HACL2 STK11 PLEKHM3 GGT6 PTPN20 SPTAN1 DDX3Y LIMS1 OTX1 MYH14 IDO1 LRRC74B ELAVL3 CACNG6 GP1BB FZD7 WASL PHLDB3 HPS3 BAIAP3 PLPP3 ADGRG1 IFT172 CECR2 ADGRF5 EFHC2 ENPP5 APOBEC4 SACK1E PHTF2 MLPH MLEC SART1 HSPBP1 FKBP9 RAPGEF5 PRKAR2A SYNE2 DHX16 TRPM7 PITPNB RTL10 CHMP5 FGGY TP73 KPNA7 LRRCC1 ZNF704 ANO10 XPO1 TAOK3 UVRAG NCR3LG1 H1-2 C8orf82 ZNF440 TNFRSF21 UBXN6 IFT140 SCGB3A2 DENND1B KRT15 MAT2B BPGM PIK3R1 TLK1 PCDH7 OXA1L GNG5 ARL5A OLFM2 PIM1 GFRA2 GTF2E1 ALDOB CAPN5 ALDH3A2 SAA1 ZNF583 SMARCD3 MYO1D CCDC33 ALDH3A1 ADISSP NUDT14 SMPD3 MANBA PASK ASAH1 NADK2 ZPR1 PTPRZ1 PLEKHA2 NHLRC4 MAEA RAB12 PSCA TTC12 ERBB2 MRPS15 ATAD3B AKT1 RAMAC CCDC102A DDX54 CACNA1D C20orf96 INTS1 SLC12A9 L3MBTL2 SCGB2B2 GFER TBK1 TTLL10 WDR70 SMCR8 RIGI UBE2L6 TENT4B SPINT2 RIMOC1 ADTRP COL9A2 CREB1 SMG1 STAT1 SLC34A3 ATP13A2 CACTIN RETREG1 RIC8B ZNF93 PKD1 KLHL28 TUBGCP2 IQCE DEFA3 GPATCH2 H2BC9 ST6GALNAC4 UBA52 DNAAF5 IDE CCDC60 FOXJ1 H2AL3 LAMA2 PWWP3A STK33 TUBGCP6 CD164L2 TMEM273 DPP3 FOXP2 BLZF1 SLC4A11 TRIM2 B3GNT7 UBL4A SACK1H GGH CYSRT1 MTMR12 ATP6V1C1 PPP1R9A POLH DUOXA2 FARP2 IPO11 USP29 C22orf15 ZNF587B SULT1C4 TM7SF3 GP5 KANK4 TMEM38B TMPRSS2 DDX60 PLEKHH3 ZBTB32 AKR1C2 BMPR1A C2CD4B DDRGK1 ACO2 FRMPD2 MUC1 IFIH1 ATP6V1D TNRC18 DKK3 DMKN RIMBP3C CCDC187 CFAP45 SLC17A5 SLC25A13 FBLIM1 P4HTM TRIM3 TRIM16 GIPC1 FDXR GBE1 MAL HBP1 ANKRD30BL DRC5 GET3 TACC3 SLC22A9 PECAM1 ZNF57 C1QBP LRRC36 AMDHD1 ENHO NWD1 FNIP2 RPL35A TANC2 H2AC7 LRRC23 NUP43 PFAS SEPTIN5 EIF5 SCRIB LMTK1 CFAP73 ENPP1 DNAJC7 SDE2 PPP6R1 CFAP46 SLC2A10 LY9 CTNNA2 BMP3 ASZ1 SCARF2 H2BC8 TCN2 ENTREP1 NOP10 ATP2A3 PADI4 INSR TOR3A CYP2S1 RHPN1 CLEC4C TMEM80 DUSP23 PEX6 SCTR ANKRD65 PPOX RTCA DNAAF3 GIPR SASS6 KY PRPH KIAA1671 GPR137 MPRIP FGF10 LRRC10B VWA3B TCTN1 DNAH1 MAP1B DHRSX ITPR1 PPEF2 DNAJC28 PCOLCE ZNF547 MOBP H2BC21 CIRBP CAPN15 ENSA SBF1 STAT6 DNAAF1 IGFBP5 TERF1 CACHD1 ARL6IP4 PSD4 MITD1 DCPH1 CEP170B RAP1A DYNLT2 SF3B2 SNTB1 BRF1 JMJD4 EEF2K CFAP70 HYDIN NAPRT PARP9 CARMIL1 ANKK1 TBL3 RLF SGK1 IL17RA H2BC3 STK25 MAGI3 ZNF660 FNIP1 ATRX TMPRSS4 TBC1D15 TSPAN32 ADPRS TRAPPC13 CSNK1E COPS2 HSPA9 TMEM169 TTN RNF187 APBA2 PLCXD3 SPAG6 WASHC3 FBXO30 G3BP2 STARD6 DDI2 DNAH9 EPPK1 UPK1A DRC8 ASL ALG6 ZNF439 ARVCF CD69 MED1 CDK10 RBMS3 KCNJ6 DDX41 PTGER4 FAM86B1 CDC5L TRPC1 H2BC5 SLC13A3 GZMK DNAAF8 ZDHHC1 HHLA1 ABHD11 GPD2 EFNA4 POU2AF1 PHF11 TMEM52 ARHGEF1 MZB1 GAS2L2 LGSN SLC4A8 TACSTD2 BICC1 CPAMD8 TSHZ1 CORO7 USF3 MUC5B CD83 PNPLA2 SLC39A7 ACSS3 APOBEC3B RPS6KA4 GZF1 H2AC25 DEFA4 PTCH2 ZNF300 SPPL2B SLC38A10 ZNF540 RNPEP CDK18 MAP1A CMTM4 RPL32 VPS33B TRAPPC8 ANKMY1 SNAPC1 CDS1 SERPINE3 WASHC2C LAMP2 ZNF365 MAPKAP1 PCSK1N NCOA3 SUPT4H1 WRAP53 PTMS KRT5 AP2A2 EPG5 SOX13 E2F3 PTPRF PIGQ CHRNA5 TMEM37 HSD17B13 ZFYVE16 AK2 GNAZ CES1 DLEC1 ETFA TPPP3 PRELID3B WDR27 VSIG1 OR2T11 CERT1 POMK RNF130 SLC34A2 MMP25 PRPF40A PCDHGC4 VPS51 ZNF407 AP1S2 BRAT1 CPSF1 RAN RPL27 TTC1 CYTH2 MICAL2 RPS6KA2 RAI1 ADGRA3 SYNE3 PEX11G RABL2A CFAP99 ZNF354B SUZ12 LRGUK NPIPA3 ARL13B DMBT1 HAGHL BCAR1 HDGFL2 SH2D1A ZMYM5 CH25H PSMA4 PLXNB2 CCDC17 TAP1 C11orf58 ANO8 NPC1 COL16A1 ABRACL AADAT COXFA4L3 H1-0 BCS1L CLC MTMR10 PRDM15 KRTAP4-16 PPP1R3C SMIM22 MED13 LMNA GPR174 RAB38 TSPAN11 RBM18 PLPPR3 TJP3 SPATA18 H4C11 MGP FCHSD2 AGRN ICA1 CCDC66 CFAP410 KALRN UQCRC2 IFT54 RSAD2 CLTB ZDHHC11 IFT81 POTEI ETNPPL PTPN13 CPTP NAT14 LRP8 CALHM6 ZFPM2 HMGCR SYAP1 SGSM2 ZNF497 EXOC1 CDC50B SNX10 PSTPIP2 NISCH SPEF1 PATL2 WDR38 AMOT BUB1B ZNF585B ARL15 ARMH1 FKBP8 DLX6 CCDC40 SEMA4B C6 MACROD1 TRAPPC12 ARL17A ASPN ID2 SNX27 TNK2 PTOV1 SCAF1 CYB561 IGFBP7 DUSP3 PLTP DIAPH2 ARRDC1 UQCRB CHPF KAZN CIAO2A UBE2A CBLN2 BPIFA2 RPL28 FAM120C MAB21L4 DNAH10 WT1 AVL9 AGGF1
